Paper: PMC4222581
Gene lists read by software from the paper's tables and supplementary files (Rummagene). Names were converted to human gene symbols, whatever the organism studied; row order is not kept.

Column: v1.xml-Table_1-Gene
Genes (47): AFF1 ARID5B ATG5 BANK1 BLK BLTP3A CD80 CDKN1B CLEC16A CSK DRAM1 ELF1 ETS1 FCGR2A FCGR2B FCGR3A FCGR3B IFIH1 IKZF1 IKZF3 IL10 IL21 IRF5 IRF7 IRF8 ITGAM JAZF1 LYN NCF2 PRDM1 PRKCB PTPN22 PTTG1 PXK RASGRP3 SLC15A4 STAT4 TET3 TLR7 TMEM39A TNFAIP3 TNFSF4 TNIP1 TYK2 UBE2L3 WDFY4 XKR6

Column: v1.xml-Table_2-Target_gene
Genes (5): DNMT1 KLF13 PDCD4 RASGRP1 RHOA
